Paper: PMC7335045
Gene lists read by software from the paper's tables and supplementary files (Rummagene). Names were converted to human gene symbols, whatever the organism studied; row order is not kept.

Column: 41467_2020_17089_MOESM6_ESM.xlsx-ST3_openSNP_peak_anno-Unnamed_11
Caption: 109 open chromatin regions in either naive CD4+ T cells or TFH (Supplementary Data **3**)  Supplementary Dataset 3
Genes (43): ZFP90, TCF7, TNIP1, COX5A, AP5B1, PHRF1, LYST, IKZF2, IRF5, RASGRP3, BLK, JAK2, CDKN1B, SKP1, PTPRC, YDJC, UTP20, SPRED2, CLIC1, IKBKE, IKZF3, BANK1, ILRUN, GPX3, ZPBP2, ATF6B, DEXI, CDH1, TYK2, CAMTA2, RPP14, IFNLR1, BLTP3A, BACH2, SNRPC, UBE2L3, SIPA1, GRB7, ARID5B, ELF1, PDHB, SLC15A4, TMEM39A

Column: 41467_2020_17089_MOESM7_ESM.xlsx-TFH_openSnpAtOe_slop25-Unnamed_6; 41467_2020_17089_MOESM7_ESM.xlsx-Sheet2-gwasInfer
Caption: open chromatin, and 2-fold for chromatin signatures associated with active transcription (H3K27ac, H3K4me1, H3K4me3—Fig. **4a**)  Supplementary Dataset 4
Genes (42): DRAM1, IRF8, IFNLR1, SMG7, TET3, IKZF2, RASGRP3, PLD2, BLTP3A, TMEM39A, ZFP90, DHCR7, ABHD6, ETS1, JAZF1, IRF5, BANK1, ELF1, TNIP1, TYK2, LYST, ARID5B, BLK, SPRED2, CSK, PTPN22, PTPRC, TCF7, IKBKE, IL10, CIITA, LBH, TNFAIP3, IKZF3, PRDM1, HLA-C, STAT4, CD44, CDKN1B, JAK2, IRF7, RNASEH2C

Column: 41467_2020_17089_MOESM7_ESM.xlsx-TFH_openSnpAtOe_slop25-Unnamed_15
Caption: open chromatin, and 2-fold for chromatin signatures associated with active transcription (H3K27ac, H3K4me1, H3K4me3—Fig. **4a**)  Supplementary Dataset 4
Genes (237): LTB, VWA7, GPSM3, CAMLG, PGAP3, ELF1, G3BP1, MSH5, ATOX1, CFL1, SPRED2, MINK1, PIDD1, PRDM1, LMNTD2, LSM2, TSEN15, ACTR2, PRRT1, LYST, PSMD3, BAG6, GPR19, PRMT2IP, FDX2, PLPP6, RASGRP3, RNF167, LRRC3C, DHX9, LST1, B3GALNT2, GSK3B, ICAM1, RASSF7, IGF1, CD274, UBL7, HLA-DOB, PDE4A, DPAGT1, CYB5D2, LRRC56, DUSP11, HLA-DRA, BORCS5, PNMT, AGPAT1, TMEM80, SKIC2, NEU1, ACTR6, CEND1, EDC3, MPI, PSMD13, DYRK3, SNRPC, BCL6, RNH1, IL19, RTKN, MAP3K11, DXO, ILRUN, TCAP, CDKL3, FDFT1, FIBP, TAF11, LY6G5C, EHMT2, ORMDL3, ZBTB12, STPG1, IRF8, SNX32, CFAP91, AP4B1, BLTP3A, KCTD6, NEK7, CDKN1B, CD44, GRB7, NIPAL3, CSK, TSLIG3A, DEAF1, PFN1, PRRC2A, UBE2B, DRAP1, RGL1, ERBB2, UTP4, CDK12, VDAC1, APOBEC4, ANXA6, C11orf68, MANSC1, COX17, TXNDC15, IRF5, DCTN4, EIF2D, CLIC1, XTBD1, RTKN2, VARS1, FAM89B, CSDE1, HSPA1L, ETS1, ULK3, ABHD16A, NCF2, TSPAN33, GPANK1, PPP2CA, GSPT1, HSPA1A, SIPA1, GRHL3, DGUOK, IRF7, ZPBP2, RELA, LTA, DHCR7, STARD3, BOLA3, EHBP1L1, DDX39B, IL20, TXNDC11, IKZF3, NADSYN1, PBX2, FCMR, PTPRC, ARPC5, BANK1, CCDC136, GTF2E1, RPP14, STAT4, RNF5, TNFAIP3, DDAH2, TALDO1, RMI2, ARID5B, RAVER1, DUSP16, POGLUT1, LTBP3, SCAMP5, MTRF1, CXCR5, CPLX3, SIRT3, NELFE, C2CD2L, RASSF5, CSNK2B, HRAS, PHTF1, SLC25A11, RCL1, TNF, GSDMB, TIMMDC1, MUS81, FAM219B, PHRF1, NFKBIL1, SOCS1, STAMBP, FLI1, CCDC69, PCNX3, ERMP1, CHTF8, BCL9L, EIF1AD, TCF7, TNIP1, MTHFD2, DDX6, LCLAT1, APOLD1, SCYL1, PDHB, C2, CD80, TET3, HLA-DQB1, BANF1, DCLRE1B, APOM, HIPK1, WBP4, IKZF2, GM2A, NAA16, PPT2, CLK3, SMIM29, JADE2, CHRNE, TAX1BP1, ARHGAP31, PTPN22, PXK, ANKS1A, SEC24A, EPS8L2, RNASEL, KBTBD7, SAR1B, CASC3, CDC37L1, C6orf47, AK3, ENO3, HIBADH, RABL3, ATP6V1G2, RSBN1, SKP1, ZZEF1, DDX46, MAPKAPK2, WHR1, TMEM39A
